Paper: PMC11744041
Source: Rummagene, which extracts columns of genes from supplementary tables. Genes are given as human symbols even where the study used another organism, and not in the table's order.

Column: luae245.nxml-Table_2-Gene
Genes (9): CYB5B, CYP11B1, CYP17A1, CYP21A2, HSD17B3, HSD3B2, POR, SRD5A2, STAR
